Paper: PMC13627787
Source: Rummagene, which extracts columns of genes from supplementary tables. Genes are given as human symbols even where the study used another organism, and not in the table's order.

Column: Table2.xlsx-Interpretation-Unnamed_1
Genes (34): FCGR3A, SLC28A3, ABCG2, IFNL3, CHRNA5, CYP3A4, EPAS1, XRCC1, ALDH2, CYP3A5, CYP2C9, G6PD, APOE, SCN1A, VKORC1, ATIC, CES1, ADRB2, CYP2D6, RYR1, NUDT15, SLC19A1, F2, CYP2B6, SLCO1B1, CYP4F2, MTHFR, TNF, ADD1, ITPA, CYP2C19, DPYD, UGT1A1, TPMT

Column: Table3.xlsx-High-risk_Level1A-Unnamed_1; Table3.xlsx-Gene_summary-Supplementary_Table_S3_Gene-level_row_summary_of_the_Level_1A_high-risk_subset; Table9.xlsx-Frequency_comparisons-Unnamed_1; Table9.xlsx-Frequency_comparisons-Unnamed_2; Table9.xlsx-Gene_summary-Supplementary_Table_S9_Gene-level_comparison_summary; and 5 more
Genes (12): TPMT, CYP2C9, CYP2C19, CYP2D6, RYR1, G6PD, ABCG2, DPYD, SLCO1B1, CYP3A5, CYP2B6, NUDT15

Column: Table4.xlsx-VIP_summary-Supplementary_Table_S4_VIP-wide_rsID-level_genotype_distributions_for_curated_pharmacogenetic_variants_with_ClinPGx_PharmGKB_evidence_Levels_1A_2B; Table1.xlsx-Catalogue-Unnamed_5
Genes (41): EPAS1, CHRNA5, SLCO1B1, ADRB2, TSPEAR, ACE, IFNL4, SLC19A1, VKORC1, CYP4F2, CYP2B6, SCN1A, NUDT15, CES1, IFNL3, RYR1, G6PD, DPYD, CYP2D6, CYP2C19, ALDH2, CFTR, KRTAP10-4, CYP2C9, FCGR3A, ADD1, MTHFR, F2, TNF, ITPA, ABCG2, CYP3A4, CYP3A5, XRCC1, EGFR, UGT1A1, ATIC, TPMT, F5, SLC28A3, APOE

Column: Table7.xlsx-Participant_cohort-Novel_candidate_finding_genes
Genes (8): RYR1, CYP3A5, CYP2B6, NUDT15, CYP2D6, SLCO1B1, TPMT, DPYD
